Paper: PMC4476092
Source: Rummagene, which extracts columns of genes from supplementary tables. Genes are given as human symbols even where the study used another organism, and not in the table's order.

Column: srep11465-s1.pdf-0-Unnamed_0
Caption: Supplementary Information
Genes (12): ATM, ATR, EDIL3, FLOT1, HEG1, IDH1, KIF20A, MDM2, MDM4, PARP1, PPIG, UTRN

Column: srep11465.pdf-4-Unnamed_1
Genes (15): ABRAXAS2, CYB5D1, DNAJC24, EDIL3, EIF2AK4, FLOT1, GPSM2, HEG1, HIBCH, IDH1, KIF20A, MTG2, SCD, UTRN, WHR1
